Source: Rummagene, which extracts columns of genes from supplementary tables. Genes are given as human symbols even where the study used another organism, and not in the table's order.

Genes (92): PSME1 PSME2 IFI35 GBP2 PSMA3 TXNIP IRF2 IFIT2 IL7 TRAFD1 CXCL11 SAMD9 PSMB8 UBE2L6 TRIM14 TRIM26 TRIM21 STAT2 IL4R IFITM1 HERC6 MVB12A PSMB9 UBA7 DDX60 PARP12 MX1 ELF1 NMI SAMD9L GMPR TDRD7 RSAD2 TRIM5 PARP14 ADAR NUB1 ISG15 IFI44 ISG20 NCOA7 LAP3 RNF31 CD47 IFITM3 PARP9 IRF1 SLC25A28 SP110 CXCL10 IFI27 IFITM2 LGALS3BP EPSTI1 C1S OGFR CD74 IFIH1 CMPK2 SELL HELZ2 PROCR CMTR1 LY6E CASP8 CNP IL15 DHX58 GBP4 CSF1 BATF2 MOV10 BST2 OASL B2M LPAR6 RIPK2 TMEM140 HLA-C PLSCR1 CASP1 IRF7 IRF9 TAP1 RTP4 USP18 PNPT1 OAS1 EIF2AK2 IFIT3 TRIM25 IFI44L
Column: mmc2.xlsx-4765v4795_mock-GS_br_follow_link_to_MSigDB; mmc2.xlsx-4765v4795_virus-GS_br_follow_link_to_MSigDB; mmc2.xlsx-4765v4810_mock-GS_br_follow_link_to_MSigDB; mmc2.xlsx-4765v4810_virus-GS_br_follow_link_to_MSigDB; mmc2.xlsx-4795v4810_mock-GS_br_follow_link_to_MSigDB; and 1 more
Caption: Institute. Table S1 contains examples of immune or growth-regulatory pathways that were differentially expressed. **Table S2**  Table S2. GSEA results for Hallmark_Interferon_Alpha_Response

Genes (11): IFITM3 IL15 PCSK5 IFITM1 BST2 IFITM2 HELZ2 PSME2 ISG15 C1S IL7
Column: mmc3.xlsx-ISG_mRNA-Data_from_Fig_5
Caption: component (PC) analysis (PCA) to determine the major sources of variability among cell lines (**Table S3**)  Table S3. Principal component analysis (PCA) of quantitative data

Paper: PMC8424128
